Paper: PMC10357887 (part 1 of 3)
Source: Rummagene, which extracts columns of genes from supplementary tables. Genes are given as human symbols even where the study used another organism, and not in the table's order.

Column: sj-xlsx-3-ini-10.1177_17534259231181029.xlsx-Sheet_1_-_marker_after_filter_u-Unnamed_1
Caption: sj-xlsx-3-ini-10.1177_17534259231181029 - Supplemental material for Single cell RNA-sequencing of human precision-cut lung slices: A novel approach to study the effect of vaping and viral infection on lung health  Click here for additional data file
Genes (25): IRAK4, DMBT1, POLR3H, FGFBP1, SCGB3A1, MLX, H1-4, SLC8A2, MT-ND4L, SPINK6, MT-ND5, MT-ND6, RPS21, MIPOL1, MT-ATP8, MUCL3, OST4, PIM3, SLIT2, POLR2L, MT1X, CCDC146, DNAH5, ST3GAL3, H2AC12

Column: sj-xlsx-9-ini-10.1177_17534259231181029.xlsx-Sheet_1_-_marker_after_filter_u-CD8_T_cell_VE_IAV_vs_IAV_all_significant_genes
Caption: sj-xlsx-9-ini-10.1177_17534259231181029 - Supplemental material for Single cell RNA-sequencing of human precision-cut lung slices: A novel approach to study the effect of vaping and viral infection on lung health  Click here for additional data file
Genes (13): H4C3, LGALS1, H1-4, NPEPPS, MT1X, XCL2, GATA6, CYREN, S100A4, MT1E, KAT6A, XCL1, MT2A

Column: sj-xlsx-9-ini-10.1177_17534259231181029.xlsx-Sheet_1_-_marker_after_filter_u-Unnamed_1
Genes (14): NPEPPS, H1-4, MT1E, LGALS1, CYREN, MT1X, GATA6, S100A4, XCL2, H4C3, MT-ATP8, XCL1, KAT6A, MT2A

Column: sj-xlsx-5-ini-10.1177_17534259231181029.xlsx-Sheet_1_-_marker_after_filter_u-Basal_cell_VE_IAV_vs_IAV_all_significant_genes
Caption: sj-xlsx-5-ini-10.1177_17534259231181029 - Supplemental material for Single cell RNA-sequencing of human precision-cut lung slices: A novel approach to study the effect of vaping and viral infection on lung health  Click here for additional data file
Genes (2171): CFAP299, CHI3L1, EHMT1, RSF1, AURKAIP1, NAF1, MORN5, CDK19, MCUB, SCEL, SBNO1, TTC39C, GABPB1, SMIM1, TBC1D15, FAM91A1, RMND5A, PRP4K, RBAK, SP140L, CISD1, CREB5, CDR2, DMTF1, EIF4A1, KATNAL2, PABPC1, ZNF654, CLK1, STRN3, AHNAK, CCL20, CAPNS2, LIG1, STXBP5, ZNF83, ADAM15, PARP10, FST, FAAP20, JPT1, ATP5MC3, LIN52, GLS, SENP5, CDC73, SYNGR1, TGFB1, MAML2, FBXL17, NCF1, FRY, H2AJ, ABL2, IL18BP, KLHL24, MAP4, HYAL2, SF3B6, MLF1, ATP6V1F, RARS2, ADD1, ZNF326, PET100, ICA1L, ARLN, DNTTIP2, MTMR2, TYMP, FURIN, ICE1, MBNL2, CAPRIN2, PLPPR2, MAP3K7, HS3ST3B1, SLC9A5, FGD4, PPM1L, TNKS2, HAS3, PPM1D, IFNL3, PPP2R2D, SLC9C1, SMG1, INSIG2, PPP1R13B, CPNE8, ENDOG, ELK3, MAP2K2, PCMTD1, ATP6V1G1, CYSRT1, PPARD, MRPL20, SPDYA, CCDC82, UBR1, ERO1B, ZNF836, TLCD3A, NDUFC1, RAB5A, APRT, GABPA, CCDC18, ZEB1, NR2F6, TBC1D22A, ABI2, RAB8B, ACO1, HLA-C, PTK2, ARFGEF1, MYO6, TNFRSF10D, SPRR2D, ETFB, QDPR, TMF1, HSD17B10, TFF1, ARHGAP20, TGFB2, DNAJC25, SETX, SMAD2, CHCHD10, GDAP2, ALDH3B2, PRMT1, ARMH3, PGLS, TYW1B, SLC16A10, TRPC4AP, KLHL15, ZNF460, MAP7, B4GALT4, TRIM33, ZDHHC11, TOR3A, PCBP1, CHD2, DUSP23, ZSWIM6, LUC7L, PRDX5, TCEA2, ETNK1, ARFGEF3, SMARCA5, RBM33, UPF2, DNAJB9, JADE3, CACHD1, GLOD4, PPDPF, OAS1, YTHDC1, TIFA, DOCK4, TTC23L, PIK3CA, TVP23B, SFSWAP, PNRC1, USP34, TEX264, CSNK1G1, HIGD1A, CRYBG3, SRP14, DNHD1, ACSS3, LRPPRC, CIP2A, MRPS21, MSANTD3, AKT1, FANCC, MIEN1, MUC5B, UQCR11, MTMR7, PTMS, TMED1, SCNN1G, FADS2, CDH11, AEBP2, HMG20A, CKB, ETFBKMT, PICALM, MSH4, GLRX, IRF2BPL, TRAPPC6A, ZNF568, NIPBL, RUNX1, SPRY2, PSME1, CXCL13, MSLN, MOSMO, NDUFA12, KHDRBS3, STARD10, SAMD8, CEP95, SPTY2D1, ZFC3H1, RBBP6, HILPDA, FNBP1, GNB2, PDE8A, PIM3, AGR3, ATP6V0B, PRKCI, ASB14, CEP350, NUB1, CDK11B, ATP13A3, TMSB10, RBM25, GEN1, PERP, NFE2L1, VGLL1, RNASEK, ABHD5, LAMTOR5, RIF1, CCT7, AVL9, CLK3, PCSK6, NRF1, SERPINE3, EPB41L4A, GIPC1, GTF2H4, NUP153, SPATA6, TMEM160, ATG14, NAA25, IFRD2, FRS2, ANKRD17, CEBPD, ATF6, UBQLN1, CCDC91, KIAA1958, CAST, NCAPD2, NHP2, LSS, SLC50A1, CHD7, TNS1, ALDH1B1, ATP6V1D, CHMP4B, NANOS3, SPDEF, SCAND1, ERH, PPP1R14B, STPG4, POLR2J, ATP2B1, RAB25, PRSS22, PPP1R11, PRRC2C, FOXQ1, TMEM69, ENKUR, PNPLA8, ATP5MC1, PSME4, SEC31A, SCGB3A1, ARSA, MID1IP1, ADNP, HSPA6, RFX2, COX6C, USP48, CAPZA2, GGT6, SPINK5, LRRC49, GALNT14, NUP160, COA3, PATJ, RBM10, SRPK2, SMC5, GLIPR1, CLASRP, KYAT1, TBC1D10A, IVL, SAMD1, PNPLA7, CLIP2, DNAH7, SLC35A4, SPRR1B, SPAG4, TASOR2, ZNF407, HSP90B1, REX1BD, AVPI1, SRP54, AFTPH, IVNS1ABP, ILRUN, ZBTB11, PFN1, MORC3, NDUFB2, TRAPPC10, AGO3, GNL2, COX15, MARCHF8, HNRNPU, CDKL3, ACER3, AFDN, MTREX, HEBP2, KCND2, EID1, BCLAF1, NDRG1, KPNA1, TMEM238, PDZD11, AP5B1, BTG2, PIWIL2, MAP7D2, NFAT5, PNKD, KCNJ2, TLE5, SMC4, EDRF1, REC114, SMURF2, ISG15, NSD2, PCSK5, COPZ1, CERS6, DCP1A, GRIP1, TBC1D22B, NQO2, CHMP1B, LGALS3BP, GPR107, MRPL34, FBXW4, CD38, TIMP1, CYBA, ZNF32, KIF21A, KIF18A, POU2F1, SCAF4, LSG1, ZFX, ZFP36L1, ATF2, MRTFA, ANTKMT, NME4, JMJD1C, ERBIN, DBP, PCM1, MICOS13, CEP152, FBXO2, DHX57, CEP68, MACO1, PANK2, TET2, UBR4, PXDNL, CYLD, GRN, PEBP1, TM9SF3, BRK1, CACNA2D1, SARM1, H4C3, RNF168, SSH3, SNX13, ANKRD28, ARL15, LDHB, RHOF, CLN3, WDR83OS, FLVCR2, HBS1L, NDUFS7, SFN, ADGRG1, ARHGEF26, KIAA0232, MAP3K4, USP3, OGT, NDUFS8, PPHLN1, CREBRF, SEC63, CD24, EBP, DDX3Y, HDX, ELOVL1, CRIP1, GON4L, NDUFA11, CXCL2, EIF3G, KMT2E, CDYL2, HECTD1, HBEGF, ERI1, MMP13, TRIM29, SLC12A6, SPACA6, COX7C, EXOC6B, ZSCAN31, PYGM, LOX, PER3, AUH, NR2C2, CRACR2B, SQLE, VPS13A, CFH, RNF169, MRPL40, RAET1G, ARHGEF2, TRIP12, RNH1, CXCL6, ZCRB1, DAPK2, PHLDA2, CD81, UBR3, UBE2M, KDM3A, SLPI, INTS6, OAZ3, FAM184B, PTGES2, LMTK2, ADIRF, ATP5ME, ARHGEF10, IFITM3, ZNF461, STARD9, ALDOC, CNIH4, CFAP20DC, UBC, BBX, PUS7, SMAD5, SCIN, NDEL1, BORA, RPS23, TMEM256, DYNLL1, ITPRIPL1, SMOC1, RAB22A, SEH1L, H2AC25, DHCR7, GOLGB1, SYS1, ATP11C, COX5A, CFTR, POLR2A, MRPL28, DYNLT1, TUFM, EIF2A, AGBL5, TNS3, UQCC3, CDYL, ZBTB4, TRAPPC5, GALNT6, ASAP1, KLHL28, TCIRG1, SEC24B, BCL2L2, SLMAP, G2E3, CCDC93, SSR4, GJB2, TBC1D23, YIF1A, SACK1A, UNC93B1, HS3ST6, STX3, PRPF3, PRKDC, KDM4C, POLA1, CWF19L1, ADAMTS3, CASC3, DDT, FCHO2, CDC7, MPST, ZDHHC17, ZNF529, UFM1, CD7, PAPOLA, APEX1, CHCHD5, TBXAS1, TMEM43, EZH2, TMEM147, IFI27L2, LCN2, CEACAM1, IDH3G, RASA2, FAM117B, RNASEH2C, LMO7, SPIN1, DCTN3, FAM124A, TNKS, TMEM219, FNBP1L, BOLA2, MAPRE2, BAZ1A, ARL4C, VPS54, FEM1C, CCNT2, CHCHD1, RNF13, LMAN1, CCN1, PTPRK, PABPC1L, C1R, VAMP5, CBR1, DNAJC19, EPHA2, CST3, OPA1, SUMO2, HSPA5, ASH1L, EPC2, MORC4, FMN1, DNAJC9, KIAA1549, RPP25L, EWSR1, PDZD9, CYP24A1, ARFGAP3, PAK1, SERAC1, RAP2A, CLDN23, ID2, INPP1, CEACAM6, TBCEL, ARHGAP12, UCP2, RWDD4, ATP6V1C2, SLC30A5, PAFAH1B3, EIF6, NPEPPS, SLC38A5, CEP85L, BLOC1S4, DCBLD2, ATOX1, PPP6R3, MAN2A1, MTUS1, TTC17, CTDNEP1, ARHGAP32, NAXE, ZMYM5, BTBD9, TRRAP, C1orf21, BST2, PRKCA, AFF1, CSDE1, XRCC4, MARK3, PAQR3, ZNF516, MEF2C, LRRC34, PIAS1, INTS6L, NPIPB5, DYNC2H1, CD74, RAB27A, CPNE9, ANKRD35, NLRP1, LGALS3, CBLB, G6PC3, COG5, DNAJC13, HNRNPH1, MRPS30, OTUD7B, AQP3, ANAPC4, KRTCAP2, BNIP3L, ITK, YES1, CTDP1, CNOT1, KIF1B, TAC1, DYRK1A, ZBTB20, ACSS2, LEMD3, MYO1D, CDKL1, GTF3C6, CAV2, RPS10, RAP1A, IFI27, TRMT11, RASSF3, MSRB1, FUBP1, CA3, COP1, ANKRD10, POLR2I, NECAB3, APOBEC3A, SC5D, TNPO3, UCKL1, RPL28, NHEJ1, DIDO1, CCDC144A, RASSF5, PITRM1, SP4, PIGR, TNRC6B, ATP5PB, ZNF420, TSC1, TIAM2, CIMAP1B, CAVIN1, GPC1, NCKAP1, MUC1, HNMT, G3BP2, UBL5, TTC21B, CNST, SPATA6L, MIMS1, MMP24OS, KMT5B, TSPO, HRAS, HERC3, HNRNPA1, SESN2, ZNF721, CWF19L2, WAC, ZBTB44, MEA1, MAPK8, CHD1, TSHZ2, SNRK, PPP2R3A, HTR2B, USP8, ZNF207, IWS1, ECHS1, SYTL1, RAB5IF, CDK14, ST6GALNAC4, TESC, MAGI3, ATXN2, PGP, MACC1, TMEM168, SUMO3, RBPJ, SPART, SEC24D, SLC25A5, MAFB, KANSL1, ZNHIT2, FAM13A, SCYL2, NUP88, CCNYL1, TAX1BP3, KLHL22, PPFIBP1, VPS26A, NCOR1, GLIS3, RALGPS2, ARL6IP4, BAZ2B, FDFT1, SQOR, KLHL11, PPIC, PDGFC, PPP1CA, SLC36A4, ZRANB3, VWA1, IQGAP1, FRYL, FGFR3, RAN, MTMR3, REV3L, TANK, TENT4A, TIMM8B, DENND4C, SP6, SELENON, SMIM5, PLSCR2, CYTIP, NDUFA3, LY6E, KRTCAP3, UMAD1, S100A6, MEF2A, TIMM13, PSMD8, PIN1, LUC7L3, LPGAT1, ECH1, MAN1A2, EIF3K, ATP5PO, ARIH1, CLEC7A, ASCC3, ACADVL, ITSN2, TRPM7, TTLL3, PUM2, LAMC1, H3-3A, MRPS12, YWHAB, NUP58, BMPR2, LSM5, FRZB, HK2, SPECC1L, DLST, PRDX2, MON2, FGFRL1, ARID2, NME2, RTKN2, SCAI, CUL3, PCNX1, PACS1, SLC2A3, NUMBL, MRPL12, DENND4A, VSIG1, UBE4B, GLYR1, CSGALNACT2, DYM, UXT, METRN, RPS6KB1, TLE4, ZMYM4, ATP5IF1, AGBL2, FZD8, ROCK1, MMP28, GOLGA4, COX8A, VAMP8, USP33, ZNF638, POLR2E, SH3BGRL3, UQCRH, PHPT1, CACNB4, CCL2, NR4A2, MRPL16, BRIP1, FTL, NUFIP2, SPATA17, ZBTB10, HMBOX1, RSRP1, CDC42EP5, CADPS2, VPS33A, STRBP, ZNF14, TSKU, SPAG6, POT1, GEM, DDRGK1, MED26, STAG1, RPL27, GYS1, HIP1, TRAPPC2L, FJX1, BARX2, UNC50, CXADR, ZNF267, PPP1R12B, IL24, PLAC8, DNAJC1, NDUFAF6, ANKRD36C, SLC31A2, CXCL8, TIMCC, RHOV, CMYA5, MMP7, RIC1, TES, VPS13B, OPA3, H1-4, IPO11, HLA-B, WAPL, NUP54, GABRE, TAF9, ABHD11, USP45, MIMS2, DPY30, SLC60A2, SLC30A7, CRIP2, TARBP1, TOP2B, MT2A, RB1CC1, DUSP4, DPYD, PSMB6, ARHGAP5, SMPDL3B, KMT2A, SYNRG, NALF1, CFAP69, DCN, STX5, BOLA2B, CTSB, PALM2AKAP2, CITED2, UQCRB, MAEA, DPM3, ROMO1, KMT2C, MAGED2, TAX1BP1, PDP1, UQCC2, CLOCK, ROBO1, ZNF165, PHLDA3, MGST1, GNAI3, GFPT1, FAM217A, TECR, FAM89B, PARD3, BANF1, PTP4A3, TXNDC17, WDFY3, PNN, KCNK5, RIMKLA, CXCL17, SREK1, PRKAA2, COX6B1, PPME1, INSIG1, NUP98, COA4, ZFAND3, PUF60, BTBD10, CYREN, ARFRP1, ARFGEF2, SCAF11, LAMTOR4, USP53, WBP11, CCND2, ITGB4, ANAPC16, RPS28, MIER1, MYSM1, FDX2, GPR135, TMEM54, LCOR, MEIS2, TPST1, NABP1, PCGF5, CTSD, RBMS3, KDM5A, FOXO3, NDC1, TMEM131, CD2AP, PTGS2, JAG1, RPL22L1, PGAP4, B2M, SOX5, MCPH1, MRPS24, TRIM44, EPB41L5, MTMR1, USP2, TIPE1, C1orf210, RAB7A, LCORL, SEC61A1, CHURC1, DCAF10, CTNNBIP1, TNFRSF6B, TOMM5, GPBP1, USP15, CSTB, AMIGO2, KAT6B, ACYP2, HSD17B11, SANBR, RAB2B, POLR2F, MRPL41, PPP4R3B, STOML2, VSNL1, FUT2, GAB1, AATF, ODC1, SLC34A2, MREG, RPS6KC1, IL3RA, PAN3, VEZF1, TMEM45A, ANKRD6, KPNA4, F3, LATS2, SLC41A2, TACC2, AKAP9, TENT2, ARTN, CX3CL1, ZNF490, DNPH1, PARP8, AP1S1, NSD3, KRT19, CBX1, RBM12, CANX, SNIP1, GSN, ANKUB1, CHD9, SMAD4, PSMB9, PLAGL1, PRDX1, MIS18BP1, S100A11, PRF1, PIK3C2A, ACAP2, CADM1, RUFY1, ELP4, ELF2, NUP214, MRPL36, SPRY1, SPINT1, LARP4B, PIK3C3, HIBCH, MTLN, ZFAT, TMEM203, TALDO1, PIK3C2B, SPINT2, SREBF2, ZC3H6, NDUFV3, PAM, KAZN, POLD2, HELZ, SPAG1, TSTD1, ENTR1, CTDSP1, LZTFL1, BRWD3, SURF2, ZHX2, MRPL57, CXXC5, DPP7, SND1, LAMB3, RNMT, AVEN, DNAI4, TMSB4X, UBXN7, GPC5, TBC1D9, TICAM2, CNOT4, EDF1, ENOX1, UBE3A, SOX4, ACVR1, RHOB, C11orf68, WDR49, PILRA, CD40, WDR47, SLAIN2, WDR17, CDC42EP2, MTSS1, FANCI, COX5B, RIC8B, SFTPB, UBR5, XRN2, DGKH, TNFSF9, AP2M1, E2F6, TMEM97, GULP1, GOLGA5, SENP6, NDUFS5, SWT1, MET, RNF38, CAMK2D, CORO1B, USP42, GTF2H5, KLHDC10, DUSP5, DONSON, CBLC, MYCBP2, SPEN, NKX2-1, INO80, TNNC1, NECAB2, WRN, SH3GLB2, FBXO42, NAA35, NSUN5, THOC1, SSBP2, ZNF148, TMEM265, SP3, ATOSA, CNN3, UBA6, COXFA4, DIP2A, DOCK3, TPI1, B3GNT3, EIF4EBP1, GPRC5C, DDIT3, ARID4B, MIDEAS, TMEM125, MYL9, PRXL2A, CA9, SOX21, INKA2, STUB1, PCF11, PYCR2, LUC7L2, RDH10, ADCY2, RNF19A, GK, ZNF736, FYTTD1, FAR1, MYD88, AUTS2, COPS9, MAP4K5, NT5C, SYNJ1, HOOK3, BTAF1, TXNRD1, LGALS7B, CDC25B, OSBPL8, CLTC, CTSH, IRF2BP2, ZFYVE16, CD320, MFN1, CFAP161, SSBP4, DNAAF10, TNRC6A, PUM1, SLFN12L, NUDT14, NEDD8, MID2, NR4A1, GABRR2, ARGLU1, FASN, PCYT2, YLPM1, LAMTOR2, TCEAL1, TFDP2, YIPF3, VOPP1, RPS29, ANAPC11, HLA-DPA1, KCTD7, NME7, TMEM14C, NDUFB1, SUPT16H, TEX261, TRPS1, SPOCD1, ZBTB46, IPMK, TEX10, COQ10A, POU2F2, ETS1, VTI1A, ERG28, KLRD1, GOLGA3, ZNF410, NAV3, CCK, SHOC2, HLA-DMA, MGAT4B, FGFR1OP2, ZBP1, MAPK6, NAPB, RSBN1, ITM2B, JUNB, MAF1, DUSP6, SOWAHC, RAB6A, LONRF3, ORC4, ZNF800, SMCHD1, ANKRD11, ARPC1B, ADH1C, SCGB1A1, RANBP2, ZDHHC8, F12, CTNNAL1, NAA16, PLXNB2, UBL3, GRB10, ZNF451, COPA, ZNF782, PHLDA1, SRSF9, AMN1, POLR2L, GBE1, CCN2, CDC5L, STXBP4, PSME2, MRPS16, FAM13B, YY1, FZD4, ZKSCAN8, FBXO28, CDK2AP1, ADCY10, POLE, NDUFB3, ATP10D, CAND1, ELK4, CRY1, ZNF546, WLS, LEPROTL1, UBASH3B, ADK, RIPK1, MTBP, TAB2, FDPS, CIAPIN1, SLC33A1, SLC25A53, TMEM161B, IFNL1, IDO1, PSMA4, SFT2D1, FSD1L, ST6GALNAC2, AGBL3, KRT5, TFG, ZNF555, MRPL38, SLIRP, ZNF432, UBAP1, CNOT2, RPS6KA2, DENND1A, WWC2, GNG5, PTAR1, YTHDF3, HLA-DRA, NECTIN3, CLASP1, DMXL1, PARM1, SNRPE, PIAS2, GPR108, SERPINB3, SPON1, JAG2, RABGEF1, RSRC2, MXI1, DNAJC3, PLCB4, ARL2, MRPS25, SLITRK6, HES4, ABCA13, RLF, BLVRB, DCDC1, S100A14, TBC1D31, PDHB, PFDN6, OGA, TSPAN1, TOR1AIP2, PRUNE1, PDE6D, NDUFV1, CSPP1, RBIS, FIP1L1, UBN2, AHCTF1, DRC8, STRN, RTP4, ATP5PD, NFATC4, KCNT2, APBA1, FOXJ3, DTNBP1, LPCAT4, MYO10, UQCRFS1, IPO8, HMGN3, BRAF, AP1AR, CRABP2, TBL1XR1, SMU1, REPIN1, MICOS10, MAP3K8, PPP2R2A, CSTA, CYB5A, CCDC62, DEXI, ARFIP1, ITGB3BP, CD9, DENND5A, EHMT2, CLK4, DCP2, S100A9, SEC23A, SNRPF, NAA38, TSPYL2, SUCO, MAP3K2, RPUSD1, TST, SPTSSA, R3HCC1L, FAM193A, MSMB, SDK1, S100A2, BLOC1S1, TCF12, TTBK2, NCOA5, EIF4B, P4HA1, ATP2C2, MRPL55, TJP3, EGR3, CSTPP1, STK3, FSTL3, CFAP96, PSMB10, SLC25A23, DBI, OSBPL9, ELOB, METTL5, COMMD3, CRB3, DNAJC10, NPM2, RABGAP1, HES1, AP1S2, MOK, BCL6, MVD, TSC22D1, TRAF4, TM2D2, INTS4, ZNF254, TPRG1, INTS5, ECD, MCM9, SUB1, FGD6, GIPC2, NDUFAB1, ZNF331, ZNRD2, TDRD7, PYCARD, FAM194C, BAMBI, ZNF506, LDHC, ERBB3, TIMP3, SYT16, BRCA2, RNF185, NDUFAF3, EYA3, SHISA2, BRMS1L, WDR20, THAP7, ZNF483, RPS27L, PRDX6, RBX1, FGF2, CAPS2, CXCL1, SEC23IP, SBF2, IQCB1, PDPR, ARAP2, EFHD1, PLOD2, ATP11B, AGPAT2, PHB1, NDUFB7, RUSC2, UBR2, ADAMTS17, ADH7, PRIM2, JAM3, GAB2, NRIP1, NDUFA13, SAA2, FMNL2, LRRFIP2, PRPF38B, SH3RF1, MGA, BTBD3, NDUFB11, CYP1A1, AFF4, NRDC, HINT1, MIS18A, NDUFB4, LACTB, GTF2H1, MAP2K4, SESTD1, GADD45GIP1, BCL2L11, GCLM, SPINK4, LMBR1, MATR3, UBA52, BRCC3, BAZ1B, CAPN1, NFE2L3, CCNC, PACSIN3, ELOA, KIZ, NCAPG2, EPN3, RC3H1, RASAL2, IGFBP4, ID3, PRRG1, MCTS1, TNRC6C, KLK8, H3-3B, CLIP4, SETBP1, PJA2, ACAT2, TOMM22, CCDC47, GADD45A, MKLN1, PIK3R4, CALM3, CD109, C18orf32, ATP1B1, C19orf33, AKT3, RERE, KDM2A, SF3B1, PI4K2A, OSBPL11, UACA, NOTCH3, CAVIN3, PTPN14, PSG4, NAA15, ARPC4, USP32, AGBL4, SETD2, RAPH1, C2CD3, MED6, PRKCG, TARS3, IGFL2, DCAF7, CALU, CPEB3, PDXDC1, PYGL, VARS2, MYC, PSMB5, BLZF1, RPL39L, LDHAL6A, FBXL15, BACH1, PDS5B, MORF4L1, MYO9A, SCAF8, HERC4, SERPINF1, KIAA0753, ATP13A2, RNF208, UTRN, NAP1L1, UTP18, JMY, ARHGDIB, HSBP1, ATP5F1D, DIAPH1, ATP9B, GAPVD1, FGF13, TDRP, LAG3, SERPING1, RARRES2, UQCR10, KRT6A, CTR9, IFITM1, ODR4, TM7SF3, BANP, ZNF644, CFL1, PKP4, MLF2, SEMA3F, EPG5, MIA3, PIKFYVE, NWD1, SAFB, TMEM205, SLC8A2, PRDX3, TAF10, ST7, GGPS1, NEMP1, KIF3C, C1orf122, UTY, CYB5R4, CDV3, SPAG9, SRSF4, PMVK, CHORDC1, PYROXD2, FXYD3, S100P, CFB, FAM174C, PCNX4, KLF9, CYC1, TRIP11, WDR48, IFITM2, CDKN1C, DHX9, MRPL52, KLC1, SOX7, GIMAP7, HNRNPC, INHBB, RNASE1, RABGGTA, MARCHF6, ATE1, BMP2, ZNF37A, UQCRQ, RNF216, MIF4GD, RAPGEF2, GSTK1, REV1, MED13L, SOS2, DMAC1, ST3GAL1, AQP5, USP47, ABRACL, S100A16, VPS28, IGFBP2, ADGRB3, FGFBP1, RFX3, CPAP, MRPS15, UBXN8, EGR2, MRPL14, IL6, NGLY1, DUOX2, PPIL4, ATP5MJ, ANKHD1, RBM19, BIRC6, NPC2, AMPD3, FBXW7, AMPD1, RRH, ACIN1, PHLPP1, VIL1, TUT4, LRTM3, NKTR, DIS3, DHX15, BPIFB1, CARD6, BTRC, PGAM1, MBTD1, TMC8, PAAF1, SCAPER, PCCA, RGS6, FER, MARCHF5, PLXND1, MPG, UIMC1, EPB41L2, RAPGEF6, VGLL4, SLC6A8, TULP2, SMDT1, LIF, NDUFA7, KIF2A, CTSC, PPIA, UBE2G1, RRN3, ADAM32, GTPBP6, SOCS1, GPATCH2L, TMEM179B, CCDC85B, MVK, EYA4, YRDC, ZPLD1, ANKLE2, TLK2, SYNE4, RICTOR, PHF3, ATF7, HUWE1, MIA2, H1-10, SOD1, ENC1, KCNQ5, MYL6, TRIM37, ALDH7A1, GSTP1, ALPK1, KDM1A, POLR2B, TP53BP2, MRTFB, PEAK1, ZNF292, AP2S1, IKZF5, PFKL, BACC1, PRDM11, RNASET2, TSEN34, COX7B, DIPK2A, WDR76, ATP5F1B, PPP3R1, TTC28, FIS1, CRCT1, MORF4L2, WWP1, RAB17, SPECC1, ZFPM2, COX14, DOP1A, DMTN, SAA1, ADAMTS9, DCAF6, KIAA1671, BRD4, LRCH3, IER3, COG3, NOP10, KRT7, P2RY8, CD151, CEP43, NFX1, ALDH2, GPX3, ISYNA1, SERF2, WDR27, LTN1, KAT6A, ZCCHC7, CLEC16A, RYBP, LIMS1, XKR9, DHCR24, CCNI, SLK, FXR1, SNRPD1, CHCHD3, BEX3, FOXA1, SETD5, QSER1, PLEKHF1, SYNGR2, TSC22D2, TGIF1, EPS8, CCNA1, ASXL1, S100A10, TACSTD2, CDKAL1, ZCCHC8, NEK11, PLEKHA5, LGALS7, TAF3, SLC9D1, SDC1, CCDC146, AREG, EIF3H, ABL1, ATRAID, GDF15, ERC1, CCDC9B, TSHZ1, S100A8, MRPS33, HDLBP, RPH3AL, SPTSSB, NSMCE3, SLC44A2, PPP2CB, CYBC1, TMEM134, ZNF891, SMIM22, ZFP36L2, GCNA, MDK, TMEM92, MZT2A, APEH, ARHGEF12, ZC3H13, CYP1B1, SLF1, OVCH1, TNFRSF12A, IL7, CAB39L, MPZL2, CAPS, TRABD, WNT2B, ZNF33A, NDUFB10, KHDC4, ATP5MF, MYO5B, FASTK, COX7A2, FBXL2, C3orf52, IFI6, NFXL1, KLF4, ECE1, BAD, IFNL2, CAMK1D, ADAM9, SELENOH, BSG, UBE2E2, STON2, FLCN, SWAP70, PSMA6, RAD21, IGFBP7, PGM3, EPHB4, USP12, LSMEM1, GNA13, CWC22, ZBTB42, DDR1, NAGLU, PLTP, MAGI2, ARCN1, NDUFB8, S100A4, GAS2L3, SCFD2, AP1G1, FNDC3A, EMC6, TPD52, ATP5MK, DNAJC6, SGK3, CLDN10, CNN2, SCD, PMM2, CDC42BPA, ATP5PF, NR6A1, SOWAHB, PDZD8, SCFD1, PDK1, HECTD2, RSPH3, PPM1F, FRAS1, SLIT2, MAST3, NICOL1, SMAP1, EPS15, MARCHF7, STX18, RB1, KANSL1L, C1QBP, NR1H2, TMEM141, CHCHD6, SLC12A2, MUC5AC, RAB9A, SSNA1, MZT2B, GPR157, FNIP1, RPGR, ST6GALNAC1, ZDHHC20, CH25H, PHC3, CASP10, TUBA4A, POLR2G, NME1, BMP2K, PRKX, EVI5, ERCC6L2, SHMT2, SAMD4A, CBFB, CHKB, CYP4B1, HSPB1, AFG2A, SUPT3H, LYPLA1, LAGE3, KRT4, ATG16L1, CORO1C, IL6ST, AQR, HLA-A, HBP1, PTPN3, GHR, CAPG, JMJD6, USP9X, POLR3K, NDUFS6, VEPH1, HSPE1, AMN, KGD4, BRWD1, HIVEP2, RSRC1, TRAPPC8, PNISR, TRIM13, HERC1, TIMM17B, FKBP1A, ATP5F1E, EBPL, PHIP, SFMBT1, METTL16, POLD4, SLC25A11, MRPS18C, FILIP1L, SLC39A4, OVOL1, ATP5MG, ELF1, CTBP1, CAMTA1, CEP44, TCEAL8, KIF20B, MED13, CDK13, SLC25A1, SHC1, ARMH4, MT1E, GATAD2B, BCKDK, DNAH11, MAPK14, VPS8, RAB3GAP1, FAM219A, UPF3B, VPS45, NCOA1, QKI, RHBDD2, ZNF143, ELP6, ANKH, HLA-DRB1, CP, CDRT4, ID1, BIN3, DIS3L, EIF5A, FAM168B, LIN54, MRPL11, CLIC3, RAC1, TRIM59, CCSER1, TVP23C, MAP2K1, PRDM10, THBD, BIK, CYP27C1, NF1, RCC2, MRPL4, ZBTB7C, FCGRT, PLAAT4
